Source: Rummagene, which extracts columns of genes from supplementary tables. Genes are given as human symbols even where the study used another organism, and not in the table's order.

Genes (11): THY1, KIT, CD34, ALCAM, CXCR4, VCAM1, NT5E, PTPRC, MCAM, CD44, PECAM1
Column: 41598_2024_65469_MOESM1_ESM.docx-1-Supplementary_Table_S1_Surface_protein_immunophenotype_markers_studied_on_hCS-MSCs_according_to_the_literature

Paper: PMC11233711
